Paper: PMC10703676
Gene lists read by software from the paper's tables and supplementary files (Rummagene). Names were converted to human gene symbols, whatever the organism studied; row order is not kept.

Column: 41588_2023_1569_MOESM4_ESM.xlsx-ST2-Unnamed_6
Caption: of PUD and its subtypes. An overview of the workflow is provided in Fig. **1**  Supplementary Tables 1–42
Genes (18): ABO, CARMIL1, FUT2, GAST, GNAQ, GNAS, HAP1, KRTCAP2, LRP1B, MECOM, PAX4, PLCL2, PRKAA1, PSCA, SLC34A1, SND1, TTC33, URAD

Column: 41588_2023_1569_MOESM4_ESM.xlsx-ST3-Unnamed_5
Caption: of PUD and its subtypes. An overview of the workflow is provided in Fig. **1**  Supplementary Tables 1–42
Genes (16): ABO, AKAP7, CARMIL1, FUT2, GNAS, GUCY2F, HAP1, JRK, KRTCAP2, MECOM, PAX4, PLCL2, PSCA, RPL37, SND1, URAD

Column: 41588_2023_1569_MOESM4_ESM.xlsx-ST6-Unnamed_6
Caption: of PUD and its subtypes. An overview of the workflow is provided in Fig. **1**  Supplementary Tables 1–42
Genes (27): ABO, AKAP7, CERKL, CNGA4, CORIN, FUT2, GAST, GGT1, GNAQ, GNAS, GRM8, H2BC5, JUP, KRTCAP2, MECOM, NHEJ1, PAX4, PDX1, PLCL2, PLD1, PRKAA1, PSCA, SND1, TPCN2, TTC33, URAD, ZNF169

Column: 41588_2023_1569_MOESM4_ESM.xlsx-ST8-Unnamed_5
Caption: of PUD and its subtypes. An overview of the workflow is provided in Fig. **1**  Supplementary Tables 1–42
Genes (37): ABO, AKAP7, BARX1, CBFA2T3, CCKBR, CERKL, CORIN, F12, FUT2, GAST, GGT1, GNAQ, GNAS, GRM8, HLA-A, JUP, KRTCAP2, MECOM, MUC1, MUC6, NHEJ1, OPRL1, PAX4, PDX1, PITPNC1, PLCL2, PRKAA1, PSCA, RGS19, SLC22A2, SLC22A3, SND1, TPCN2, TTC33, TTLL8, UBQLN4, URAD

Column: 41588_2023_1569_MOESM4_ESM.xlsx-ST9-Unnamed_3
Caption: of PUD and its subtypes. An overview of the workflow is provided in Fig. **1**  Supplementary Tables 1–42
Genes (23): ABO, ARC, CCKBR, DPM3, F12, FUT1, FUT2, GAST, GGT1, GNAQ, GNAS, MECOM, MUC1, MUC6, NHEJ1, PLCL2, PSCA, SLC22A2, TPCN2, TTC33, UBQLN4, URAD, ZNF800

Column: 41588_2023_1569_MOESM4_ESM.xlsx-ST10-Unnamed_5
Caption: of PUD and its subtypes. An overview of the workflow is provided in Fig. **1**  Supplementary Tables 1–42
Genes (26): ABO, BARX1, CBFA2T3, CCKBR, CORIN, F12, FUT2, GAST, GGT1, GNAQ, GNAS, HLA-A, MUC1, MUC6, NHEJ1, PITPNC1, PLCL2, PLD1, PSCA, RGS19, SLC22A3, TPCN2, TTC33, TTLL8, UBQLN4, URAD

Column: 41588_2023_1569_MOESM4_ESM.xlsx-ST13-Unnamed_3
Caption: of PUD and its subtypes. An overview of the workflow is provided in Fig. **1**  Supplementary Tables 1–42
Genes (28): ABO, CNGA4, CORIN, FUT2, GAST, GGT1, GNAQ, GNAS, GRM8, H2BC5, JUP, KRTCAP2, LY6D, LY6K, MECOM, NHEJ1, PAX4, PDX1, PLCL2, PRKAA1, PSCA, SLURP2, SND1, TPCN2, TTC33, URAD, ZNF169, ZNF800

Column: 41588_2023_1569_MOESM4_ESM.xlsx-ST15-Unnamed_13
Caption: of PUD and its subtypes. An overview of the workflow is provided in Fig. **1**  Supplementary Tables 1–42
Genes (7): ABO, EFNA1, FUT2, NUTM2F, PAX4, URAD, ZNF169

Column: 41588_2023_1569_MOESM4_ESM.xlsx-ST18-Unnamed_2
Caption: of PUD and its subtypes. An overview of the workflow is provided in Fig. **1**  Supplementary Tables 1–42
Genes (83): A4GALT, ABO, ADGRG2, ALPP, B3GNT2, BPNT2, BST2, CA4, CBLIF, CCL25, CCL28, CD209, CD28, CHGA, CHST11, CHST15, CLEC4G, CLIC5, CNTN5, CRIP2, CRNN, CTSS, DHFR, DSG2, EFNA1, ENTPD6, F10, F8, FAM3B, FAM3D, FCGR2A, FCGR2B, FGF23, FGFR2, GCNT1, GGT1, GHRL, GNS, GOLM1, GOLM2, GP2, GUCA2A, HAO1, HMOX1, IDS, KL, LAYN, LGALS4, LGALS8, LRRC32, LY9, MBL2, NFASC, NHEJ1, NOS3, NTS, OBP2B, PLA2G10, PNLIPRP1, PNPLA2, PROS1, PTPRS, PYY, QSOX2, REG1A, REG1B, REG3G, RGMA, S100A16, SCARA5, SELE, SHANK3, SOD2, SVEP1, TFF1, TFF2, TFRC, THBS4, TIE1, TIMD4, ULBP2, VAMP5, VWF

Column: 41588_2023_1569_MOESM4_ESM.xlsx-ST36-Unnamed_1
Caption: of PUD and its subtypes. An overview of the workflow is provided in Fig. **1**  Supplementary Tables 1–42
Genes (45): ADGRB1, ARC, ARF5, BTN2A1, BTN2A2, CCKBR, CORIN, EFNA1, EFNA3, EFNA4-EFNA3, FSCN3, GAST, GCC1, GGT1, GML, GNAQ, GNAS, H1-2, H2BC5, H4C8, HAP1, HLA-A, IHH, JUP, KRTCAP2, LY6D, LY6K, LYNX1, MECOM, MUC1, NHEJ1, NUTM2F, PDX1, PLCL2, PRKAA1, PSCA, PTGER4, SLC23A3, SLURP1, SNRPD3, THBS3, THEM6, TTC33, URAD, ZNF169

Column: 41588_2023_1569_MOESM4_ESM.xlsx-ST36-Unnamed_2
Caption: of PUD and its subtypes. An overview of the workflow is provided in Fig. **1**  Supplementary Tables 1–42
Genes (46): ADGRB1, ARC, ARF5, BTN2A1, BTN2A2, CCKBR, CORIN, EFNA1, EFNA3, FSCN3, GAST, GCC1, GGT1, GML, GNAQ, GNAS, H1-2, H2BC5, H3C1, H4C8, HAP1, HLA-A, IHH, JUP, KRTCAP2, LY6D, LY6K, LYNX1, MECOM, MUC1, NHEJ1, NOL12, NUTM2F, PDX1, PLCL2, PRKAA1, PSCA, PTGER4, SLC23A3, SLURP1, SNRPD3, THBS3, THEM6, TTC33, URAD, ZNF169

Column: 41588_2023_Article_1569.nxml--Nearest_gene
Caption: and PUD subtypes. The genomic inflation factors (λgc) and linkage disequilibrium (LD) score regression (LDSC)**1**  Significant loci associated with PUD or PUD subtypes from genome-wide meta-analysesUBQLN4CERKLNHEJ1PLCL2MECOMPLD1CORINLINC01091TTC33F12HLA-AAKAP7SLC22A3SND1GNAQBARX1TPCN2GSC-DTCBFA2T3PITPNC1LINC01713GNASRGS19GGT1TTLL8MUC1PSCAABOMUC6CCKBRURADGASTFUT2
Genes (30): ABO, AKAP7, BARX1, CBFA2T3, CCKBR, CERKL, CORIN, F12, FUT2, GAST, GGT1, GNAQ, GNAS, HLA-A, MECOM, MUC1, MUC6, NHEJ1, PITPNC1, PLCL2, PLD1, PSCA, RGS19, SLC22A3, SND1, TPCN2, TTC33, TTLL8, UBQLN4, URAD
